Paper: PMC8100873
Source: Rummagene, which extracts columns of genes from supplementary tables. Genes are given as human symbols even where the study used another organism, and not in the table's order.

Column: mmc1.docx-0-HLA_loci; mmc1.docx-1-HLA_loci
Caption: Multimedia component 1
Genes (5): HLA-A HLA-B HLA-C HLA-DQB1 HLA-DRB1
